Paper: PMC10635832
Gene lists read by software from the paper's tables and supplementary files (Rummagene). Names were converted to human gene symbols, whatever the organism studied; row order is not kept.

Column: 41556_2023_1266_MOESM4_ESM.xlsx-5-motif_alt_ID
Caption: GATA TFs and maintain Xist expression in an imprinted manner11,12,50. We analysed GATA2 and GATA**3**  CUT&Tag analysis and AME motif discovery results. Related to Fig. 4 and Extended Data Fig. 5
Genes (86): YY2, ELK1, NFYA, KLF4, ETS2, SP4, KLF17, EGR2, KLF6, KLF16, ERF, GMEB2, PLAGL2, ZNF148, CTCFL, GLIS2, SP9, E2F6, KLF14, KLF11, ATF3, INSM1, PAX5, ZBTB33, CREB3, SP8, ELF4, ZBTB7C, MAZ, ZNF460, KLF10, TCFL5, ETV5, NFYC, ETV6, KLF2, THAP1, FEV, XBP1, KLF13, NFYB, ETS1, KLF15, SPDEF, ZBTB14, TFAP2C, EGR4, ERG, HIF1A, EGR3, ZNF682, SP2, HES2, PLAG1, BHLHE41, NRF1, FLI1, ARNT2, SP3, ETV3, THAP11, ZBTB7A, TFDP1, E2F1, VEZF1, ZNF740, ELK4, MNT, ELK3, SOHLH2, EGR1, HINFP, KLF3, KLF9, HEY1, ELF2, SP1, HES1, TFAP2E, CREB3L4, TFAP2B, ZNF263, MLX, KLF5, HEY2, BHLHE40

Column: 41556_2023_1266_MOESM4_ESM.xlsx-6-motif_alt_ID
Caption: GATA TFs and maintain Xist expression in an imprinted manner11,12,50. We analysed GATA2 and GATA**3**  CUT&Tag analysis and AME motif discovery results. Related to Fig. 4 and Extended Data Fig. 5
Genes (59): ZNF740, TFAP2A, BATF3, JUNB, TBX15, EGR1, KLF4, KLF15, NR4A2, RHOXF1, TBR1, DPRX, ZNF317, GATA5, GATA2, GATA1, KLF10, EOMES, MGA, TBX1, GATA3, SP4, TBX6, TBX4, TEAD1, SP8, TBX2, VEZF1, KLF9, JUND, TEAD3, SP2, FOSL1, GATA6, GATA4, SP1, TEAD4, FOS, KLF11, FOSL2, TWIST1, HLTF, KLF2, SP3, BACH1, TBX5, KLF14, KLF5, BATF, ZNF148, PRDM1, MAZ, KLF6, KLF16, MAFK, NFYB, SP9, TBX3, TEAD2

Column: 41556_2023_1266_MOESM4_ESM.xlsx-7-motif_alt_ID
Caption: GATA TFs and maintain Xist expression in an imprinted manner11,12,50. We analysed GATA2 and GATA**3**  CUT&Tag analysis and AME motif discovery results. Related to Fig. 4 and Extended Data Fig. 5
Genes (167): VENTX, SOX8, PDX1, ERG, LBX2, KLF16, VSX2, KLF3, GMEB2, MEIS1, MIXL1, FOXP3, JUND, KLF13, HES2, ALX3, BARHL2, ZNF148, GATA4, BATF, HMBOX1, NFYC, KLF10, SOX13, EN1, FEV, KLF11, SOX15, CREB3L4, NRF1, TFDP1, SRY, UNCX, DRGX, FOXA2, ZBTB7A, GSC, ETS1, SP1, KLF6, MAZ, HOXC8, EGR3, HOXD4, TEAD1, TEAD4, KLF2, CREB3, TFAP2E, ELF2, FOXC2, DPRX, E2F6, ELK4, SP4, SP3, NR2C1, SP8, TCFL5, TEAD3, SOX14, HIF1A, GSX2, DUXA, MEOX1, EGR4, ZBTB14, FOXP1, HOXA6, FOXC1, SHOX, BARX1, HOXB3, VSX1, HNF1A, RAX2, FOXO4, SOX18, HOXB5, ATF3, FOXA3, RHOXF1, SOX2, ETV3, HOXA1, HLTF, FOXL1, KLF14, SOX4, ATF2, PITX3, MSX1, FOXO6, FOXD1, MEOX2, HES1, GATA6, LHX1, SP2, TEAD2, HINFP, EVX1, LHX6, BARX2, KLF15, PRRX1, NR1H4, ERF, ZBTB33, KLF5, GATA2, NKX6-3, ETS2, OTX2, VAX1, HOXA4, TCF7, GATA5, ETV5, ELF4, NKX6-2, GATA3, HOXB4, ESX1, PHOX2A, VAX2, SP9, MNX1, PAX5, EGR1, SOX10, NFYB, LBX1, YY2, ZNF740, GATA1, EVX2, KLF4, KLF9, ATF7, GSC2, CREM, ZNF682, HOXC4, FOXP2, OTX1, PRDM1, HNF1B, XBP1, FOXI1, HOXA2, GSX1, FLI1, NFYA, EN2, HOXB6, ETV6, BSX, ZNF652, JUNB, FOXK2, BARHL1, ELK3, SOX9, ELK1, FOXA1, PAX4

Column: 41556_2023_1266_MOESM4_ESM.xlsx-8-motif_alt_ID
Caption: GATA TFs and maintain Xist expression in an imprinted manner11,12,50. We analysed GATA2 and GATA**3**  CUT&Tag analysis and AME motif discovery results. Related to Fig. 4 and Extended Data Fig. 5
Genes (147): VDR, HOXA7, NFAT5, SOX10, DMRT3, OTX1, VENTX, NR2F2, SOX13, SOX2, BARX1, BARHL1, HOXB4, HOXA4, EN1, NKX2-8, HLF, LHX1, NKX6-1, FOXC1, MIXL1, ALX3, NFIL3, PRDM4, MNX1, NR4A1, FOXA1, ISL2, HOXA10, RORA, ESRRA, GATA4, DMRTC2, BARHL2, POU2F3, EVX2, FOXB1, OTX2, GATA3, NFATC1, ZNF317, FOXO4, MEF2A, HOXB8, FOXA3, UNCX, POU4F3, PRDM1, RUNX3, TCF7L2, HOXD4, NR4A2, GSC2, SPI1, MAFG, SOX15, DUXA, RAX, TEAD1, BARX2, PRRX1, TEAD4, SRY, GATA1, PITX2, FOXD2, HMBOX1, DPRX, HOXC4, HOXA6, FOXK2, NKX6-3, FOXL1, SOX9, SOX12, RHOXF1, BATF3, NFATC2, RUNX1, PITX1, STAT3, MEIS1, DMRTA2, PAX4, POU5F1, FOXC2, PAX7, FOXA2, GSX1, SOX14, VAX1, FOXI1, TEAD2, HOXB6, HLTF, FOXO6, FOXD1, NKX6-2, FOXP1, PHOX2A, RORC, TWIST1, SHOX, FOS, BSX, ESX1, GSC, VSX1, LHX6, FOXP3, HOXD9, SOX8, SOX18, NOTO, HOXB3, TEAD3, MEOX2, HNF4A, FOXP2, ZBTB26, MAFF, LBX2, FOSL1, ZNF652, IKZF1, DUX4, POU6F1, GATA5, GATA2, SOX4, RAX2, MEF2C, GRHL2, FOXK1, TCF7, FOXF2, CDX2, VAX2, HOXA1, HNF4G, GATA6, BATF, EVX1, HOXC8, PDX1, PITX3, FOXH1

Column: 41556_2023_1266_MOESM7_ESM.xlsx-ED5-Unnamed_11
Caption: **Source Data**  Statistical Source Data
Genes (265): PLAG1, UNCX, FOXD1, PAX7, TBX2, FOXD2, LBX1, FOXP1, BARX2, FEV, LHX6, FOXC2, IKZF1, ZBTB7C, OTX1, SHOX, SPI1, EGR2, ZNF263, HOXC8, ALX3, ZNF148, KLF13, JUND, ESX1, MGA, SP4, HOXD4, THAP1, NR4A1, GATA6, EGR4, MAZ, DUX4, HOXB5, PITX2, POU5F1, NKX6-1, DRGX, ESRRA, NR2C1, KLF11, GATA4, RHOXF1, TEAD2, HLF, HINFP, EVX2, NKX6-2, VEZF1, CDX2, EGR1, SP8, SP3, POU2F3, MEIS1, HIF1A, RAX2, E2F1, FOXF2, HNF4A, SOX15, FOXC1, MSX1, PAX5, TEAD4, HOXB6, TBX4, PITX3, EN1, FOSL1, TBX15, GSX2, SOX9, KLF4, VDR, NR1H4, ZBTB14, VAX2, SOX14, BARHL2, MNT, VSX1, GMEB2, GSC2, KLF15, MLX, FOXK2, FOXI1, JUNB, MNX1, NR4A2, E2F6, HMBOX1, GATA3, PRDM1, HOXA10, BATF, TEAD1, SOX2, BHLHE40, TFAP2E, ZNF317, SP1, NFYA, HOXB4, TCF7L2, ERG, KLF3, VENTX, BHLHE41, SOX8, KLF17, CREB3, FOXH1, NR2F2, ERF, LHX1, NRF1, EOMES, KLF2, HOXA7, ARNT2, NFYB, DMRTC2, ETV5, TFAP2A, MEOX1, HES1, FOXK1, MAFK, MEF2C, SOX4, RORA, HOXB3, TBR1, TCF7, ELF2, NFATC1, FOXA1, CTCFL, YY2, SOX12, SPDEF, BACH1, PLAGL2, GATA2, FOXA3, DMRT3, HOXC4, ETV3, SP2, HOXA4, FOSL2, KLF6, TBX6, OTX2, MIXL1, NKX6-3, FOXB1, XBP1, EVX1, GSX1, EN2, ZNF460, MAFG, ATF3, ZBTB7A, TFAP2B, FLI1, ETS1, HOXA1, SOX18, ELK4, NOTO, TWIST1, ELK1, HLTF, HNF1A, BSX, PHOX2A, TFDP1, MEOX2, FOXL1, BATF3, ZNF652, HNF4G, SP9, KLF5, BARHL1, MEF2A, INSM1, TBX5, KLF16, FOXO4, ZBTB33, RORC, FOXO6, KLF14, ATF2, GRHL2, PRDM4, ATF7, LBX2, ZBTB26, ISL2, CREM, GSC, ETV6, FOXP2, NFIL3, RAX, HEY1, TFAP2C, GATA5, ELK3, HES2, GLIS2, DUXA, SOHLH2, ZNF740, DPRX, SRY, RUNX1, TEAD3, POU6F1, VAX1, ETS2, KLF10, FOXP3, VSX2, HOXA6, RUNX3, BARX1, SOX10, SOX13, DMRTA2, MAFF, NFAT5, HOXB8, STAT3, EGR3, POU4F3, NFYC, PITX1, TBX1, HEY2, NFATC2, CREB3L4, HOXA2, TCFL5, HNF1B, ELF4, FOS, TBX3, GATA1, THAP11, PRRX1, FOXA2, ZNF682, PAX4, PDX1, KLF9, HOXD9, NKX2-8
